Paper: PMC4600269
Source: Rummagene, which extracts columns of genes from supplementary tables. Genes are given as human symbols even where the study used another organism, and not in the table's order.

Column: 12891_2015_745_MOESM1_ESM.docx-0-Gene
Genes (125): CCNT1, B3GALNT1, ETV6, KRTAP4-7, PLCXD3, BIN3, AGAP1, OR51S1, FBLIM1, HOXD8, NEK7, TNRC6C, JPH2, MAD1L1, TAFA5, PALLD, SYNPO2L, SMIM12, CYP24A1, CACNA2D4, HAND2, ADGRD1, SLC10A4, STARD13, GSC, HOXD9, PAPPA, HOXB3, HTR3C, MTHFD1, SPRR2A, MEIS2, CCDC175, HMCES, TM4SF19, CLEC7A, ATXN7L1, TRPM5, RBM22, NBEA, PRDM14, HOXD3, UCHL1, OSR2, IL21, SUMF1, AASDH, RUNX2, DPP6, OR11L1, HDAC4, PACS1, ADARB2, CHSY1, NIN, ROBO2, CRHR1, LCE3A, CPPED1, SLC18A2, THAP1, VAX2, UACA, LEPR, MYO18A, OR11A1, GLIS1, YPEL1, CHUK, GUCA1A, HOXC8, PRKN, TDRD9, PRKAG2, DCDC2, A1CF, TOX, MLLT10, PFKP, LDLRAD3, ESRRG, AGRN, ZCCHC14, DEFB129, BLMH, RPS6KA2, PAX1, C8orf34, PEX14, HBQ1, CLPP, TRAPPC9, PDE6B, ZNF521, NLRP2, MEIS1, SLCO2A1, PSORS1C1, CDH12, PSG3, C1QA, GLI1, KCNQ2, ALX4, ERC2, EIF2B1, HOXC9, RBFOX3, TBX15, PDYN, CLCN7, UTP23, PGS1, GATA6, DNTT, OSBPL10, NPFFR2, SHISA9, FHAD1, PRKAR1B, SEMA5A, ITGB6, GLI3, COL4A1, NMUR2

Column: 12891_2015_745_MOESM1_ESM.docx-1-UCSC_reference_gene_name
Genes (22): GATA6, HOXB3, GSC, C8orf34, PSG3, MEIS2, TAFA5, ADARB2, TBX15, CYP24A1, HAND2, MEIS1, PAX1, HOXD8, CLP1, NBEA, HOXC8, UTP23, HOXD3, CDH12, HOXC9, ZNF521
